Paper: PMC12273286
Gene lists read by software from the paper's tables and supplementary files (Rummagene). Names were converted to human gene symbols, whatever the organism studied; row order is not kept.

Column: 13046_2025_3463_MOESM1_ESM.docx-1-Primary_antibodies
Genes (10): ACLY, ACSL3, CCNB1, CDCA5, FASN, FOXM1, GAPDH, RAD51AP1, SNAI1, SNRPB

Column: 13046_2025_3463_MOESM1_ESM.docx-2-Gene
Genes (7): CCNB1, GAPDH, KIF11, KIF4A, RNASEH2A, SNRPB, UBE2S

Column: 13046_2025_3463_MOESM1_ESM.docx-3-Gene
Genes (93): ACIN1, ALYREF, BCAS2, BUD31, CRNKL1, DDX23, DDX42, DDX46, DHX15, DHX38, DHX8, EFTUD2, EIF4A3, HNRNPA1, HNRNPA3, HNRNPC, HNRNPK, HNRNPM, HNRNPU, HSPA6, HSPA8, ISY1, LSM2, LSM4, LSM5, MAGOH, NCBP1, NCBP2, PHF5A, PPIE, PPIH, PPIL1, PQBP1, PRPF18, PRPF19, PRPF3, PRPF38A, PRPF38B, PRPF4, PRPF40A, PRPF40B, PRPF6, PUF60, RBM17, RBM22, RBM25, RBM8A, RBMX, SART1, SF3A1, SF3A2, SF3A3, SF3B1, SF3B2, SF3B3, SF3B4, SF3B5, SF3B6, SLU7, SMNDC1, SNRNP200, SNRNP27, SNRNP40, SNRPA, SNRPA1, SNRPB, SNRPB2, SNRPC, SNRPD1, SNRPD2, SNRPE, SNRPF, SNRPG, SNU13, SNW1, SRSF1, SRSF10, SRSF2, SRSF3, SRSF4, SRSF6, SRSF7, SRSF9, TCERG1, THOC1, THOC2, TRA2A, TRA2B, TXNL4A, U2AF2, U2SURP, USP39, WBP11

Column: 13046_2025_3463_MOESM1_ESM.docx-5-Gene
Genes (33): BUB1B, CCNA2, CCNB1, CCNB2, CCNE2, CDC20, CDC25A, CDC25B, CDC25C, CDC45, CDC6, CDC7, CDK1, CDK2, CDK4, E2F1, MCM2, MCM3, MCM4, MCM5, MCM6, MCM7, ORC1, ORC6, PCNA, PKMYT1, PLK1, PRKDC, SFN, SKP2, SMC1A, TFDP1, WEE1

Column: 13046_2025_3463_MOESM1_ESM.docx-6-Symbol; 13046_2025_3463_MOESM1_ESM.docx-6-Ensembl
Genes (25): CENPA, E2F1, E2F8, FOXE1, FOXM1, GBX2, GTF2I, HMGB3, HOXC6, ID3, MYBL1, MYBL2, NFYB, NFYC, NR2F2, SSRP1, TADA2A, TCF19, TEAD4, TFDP1, TP53, WDHD1, ZFP36L2, ZNF512, ZNF594
